Paper: PMC3674458
Source: Rummagene, which extracts columns of genes from supplementary tables. Genes are given as human symbols even where the study used another organism, and not in the table's order.

Column: bcj201316a.nxml--Gene_symbol
Caption: were also absent in the dbSNP database. Fourteen SNVs were validated by Sanger sequencing (**Table 1**)  Non synonymous mutations found on whole exome sequencingZNF672NFIAKCNA4IDH2GH1GRLF1MYBPC2SNTG2RUNX1LYZL4DAAM2PGK2LUC7L2TNS3
Genes (14): ARHGAP35, DAAM2, GH1, IDH2, KCNA4, LUC7L2, LYZL4, MYBPC2, NFIA, PGK2, RUNX1, SNTG2, TNS3, ZNF672
